Paper: PMC5650373
Source: Rummagene, which extracts columns of genes from supplementary tables. Genes are given as human symbols even where the study used another organism, and not in the table's order.

Column: oncotarget-08-74703.nxml--Upregulated_hub_genes
Caption: identified 5 up and downregulated genes with the greatest number of co-expressed genes (from **1**)  Five upregulated hub genes and five downregulated hub genesMTHFD1LBUB1TRIP13MAD2L1PPAT
Genes (5): BUB1, PPAT, MAD2L1, MTHFD1L, TRIP13
